Paper: PMC8972650
Source: Rummagene, which extracts columns of genes from supplementary tables. Genes are given as human symbols even where the study used another organism, and not in the table's order.

Column: 41598_2022_9559_MOESM1_ESM.docx-1-Gene_name
Caption: and 85 active components were selected for further analysis (as shown in Supplementary Table **S1**)  Supplementary Information
Genes (399): CCL22, PPARG, SELL, SLC38A4, LCN2, GZMB, PBLD, CXCL9, VNN1, APOBEC3B, NXPE4, PLEK, FRMD1, IL24, GCNT2, COL6A3, TGM2, IRAK3, ELK3, IL1RN, LDHD, ENTREP2, KLK10, CLU, CFI, GAS1, PROK2, ENPP1, HSD17B2, DOK3, CHN1, CTSK, NOS2, EOMES, FCRL1, DEFB4A, CDKN2B, ABCA12, BANK1, PIGZ, MMP7, PI3, HAPLN3, CHI3L2, PLA2G2A, CXCL11, VIPR1, TIMP1, LILRA2, ROBO1, SDR16C5, CEMIP, MROH7, LAIR2, SPP1, PHLPP2, SLCO1B3, C2CD4A, ANPEP, PLA2G2D, TNIP3, PTGES, BEST4, EFNA1, FGR, SERPINB5, DEFB1, ADH1C, CDH11, PITX2, SLC6A14, SLC25A34, AREG, CD83, PLEKHG6, MS4A1, SLC16A9, CXCL6, CATSPERB, DUOXA2, AQP9, CHST2, PNLIPRP2, CAPN13, DUOX2, RUNDC3B, GEM, CSF2RB, G0S2, TLCD4, SLC16A4, COL12A1, AQP7, IKBIP, MB, SLC35G1, NCF2, TREM1, UGT2A3, TMEM37, PHLDA1, C2, CTLA4, FPR1, AIM2, SELP, ADIRF, DERL3, ACSF2, PTPRR, BMAL2, DEFA6, IDO1, CXCL5, MGP, TEX11, CXCL10, CDH3, SLC6A20, MEP1B, PXMP2, CCL4, PDE4B, CCL2, CYP2B6, CD274, PCDH17, BGN, FCRL3, RGS4, PADI2, SLC26A2, SLC23A1, CLDN8, CWH43, SMARCB1, USP2, DNAI4, S100A12, TMEM163, MT1M, ESPN, PKIB, SGK2, PTPRC, ZNF575, PRAC1, SLC23A3, FCRL5, CFB, LAMA1, S100A7, DUOXA1, S100P, MEP1A, SLC17A4, SLC39A2, MMP1, MTCL1, GUCA2B, GPX8, FDCSP, TAGAP, GUCY1A1, STEAP4, LAMP3, RPS6KA6, PDE6A, DYSF, MASP1, PARP8, PPARGC1A, PTGS2, SOWAHA, TMT1B, SIK1, MMP10, CXCR2, TMEM63C, CCN1, TNC, REG1B, CPXM1, SLC51A, ADGRL4, IL33, REG3A, RIPOR3, YBX2, STRIP2, CXCL13, SLAMF6, TDO2, RHOU, F2RL2, TRIB2, SUGCT, FAP, ADAMTS1, FIBIN, NEURL1B, JAK3, REG1A, GREM1, CCDC183, TNFAIP6, PRRX1, LAX1, LILRB2, CXCL3, APOL1, FAIM2, PLAU, RMDN2, GUCA2A, DPP10, KLHL5, CYP4F2, INSL5, ZBP1, GBA3, FMO4, HLA-DOB, LPCAT1, GBP1, RHOH, FCGR3B, SLC7A5, ADGRF5, PCK1, ADGRE2, CR2, HSPB3, IL7R, TWIST1, REG4, CCL20, NIBAN3, CD19, PCDH20, HGF, SP140, CXCL1, VLDLR, CR1, CXCL2, IFIT3, NPY1R, TRHDE, C4BPA, ACSL4, FILIP1L, GZMK, STC1, C3, PCSK1, LRRC19, LRP8, TCN1, ECSCR, UGT2B17, NR1H4, GPR183, BRINP3, CLEC4E, CTHRC1, ABCB1, CFP, LTF, IL13RA2, EXPH5, CLEC5A, SLC2A3, MMP12, SOCS1, SNX10, C4BPB, HMGCS2, ANXA1, OAS2, MS4A12, PLA1A, CD55, HCAR3, BCL2A1, SPRR1B, GBP5, SOCS3, ANGPTL2, PRAP1, AQP8, SLC7A11, MMP3, ITGAX, TRPM6, INPP5J, SAMD9L, CCL18, KYNU, TRIM29, COL4A1, PAQR5, CCR6, CLDN2, CCL11, IGFBP5, EYA2, MMP9, TUBAL3, UGT2B15, SELE, GSTA1, DHRS11, CA1, EGFL6, BEST2, UGT1A6, DUSP4, ICAM1, LOXL2, HSD11B1, MME, CCNJL, EIF5A2, CNGA1, B4GALNT2, LIPC, PDPN, OSMR, HEPACAM2, ITGA5, P2RX5, SOD2, SLC30A10, CTSE, ABCG2, SLC4A4, THY1, CD79A, ETNK1, TMEM171, PRR16, MYEOV, NNMT, CXCL8, THBS2, S100A8, IGDCC4, DMBT1, EGR3, TCL1A, CHP2, NR4A3, GDPD2, EBF1, KCND3, ISX, ST3GAL1, PDZK1IP1, PTGDS, MS4A8, SLC3A1, VSTM2A, VNN2, SLA, ANK3, RSPO3, VWF, HSD3B2, SERPINB7, TACSTD2, THBD, KCNJ15, DEFA5, SLC51B, SCUBE2, BHLHE22, SERPINA3, CIITA, SAA4, GPR176, CD72, NPY, CDHR1, TRIM22, S100A9, MNDA, LRRK2, SLC39A5, CHRDL2, EDN3, CSF3R, VSIG1, AIFM3, GUCY1B1, IL1B, WSCD1, CHI3L1, CCL19

Column: 41598_2022_9559_MOESM1_ESM.docx-7-Hub_targets; 41598_2022_Article_9559.nxml--Hub_targets
Caption: and 85 active components were selected for further analysis (as shown in Supplementary Table **S1**)  Supplementary Information
Genes (10): CXCL10, MMP1, CCL2, SELE, ICAM1, CXCL8, PTGS2, MMP3, MMP9, IL1B

Column: 41598_2022_Article_9559.nxml--Gene_name
Caption: Cytoscape software to analyze Hub genes-compounds-TCM network. The network consists of 68 nodes and 1**3**  Screening docking results between ligands and receptorsCXCL8CCL2ICAM1IL1BMMP9PTGS2MMP3MMP1CXCL10SELE
Genes (21): PLAU, CYP2B6, CXCL10, MMP1, PTGS2, CCL2, ICAM1, THBD, IL1B, ADH1C, CXCL2, PPARG, NOS2, CXCL8, DUOX2, SELE, CXCL11, MMP3, MMP9, ABCG2, SPP1
